Paper: PMC10277173
Gene lists read by software from the paper's tables and supplementary files (Rummagene). Names were converted to human gene symbols, whatever the organism studied; row order is not kept.

Column: NIHMS1887298-supplement-2.xlsx-Mutant_Sequences-ASD_Risk_Gene
Caption: early frameshift mutations that are predicted to cause a truncation (Figures 1A and S1A–S1I, **Table S1**)
Genes (9): CHD8, CNTNAP2, CUL3, DYRK1A, GRIN2B, KATNAL2, KDM5B, POGZ, TBR1
